Paper: PMC7456818
Gene lists read by software from the paper's tables and supplementary files (Rummagene). Names were converted to human gene symbols, whatever the organism studied; row order is not kept.

Column: Data_Sheet_1.xlsx-Sheet1-Unnamed_3
Caption: higher in poly(I:C) stimulated cells compared to control cells. Full data are available in **Supplementary Data Sheet 1**  Click here for additional data file
Genes (378): ABCF1, ABI2, ACIN1, ACLY, ACO2, ADAMTS9, ADD1, ADD3, AHI1, AHNAK, AKAP12, AKAP9, AKT1S1, ALDOA, ALG5, ANLN, ANP32E, API5, AR, ARHGAP12, ARHGEF1, ARHGEF6, ARHGEF7, ASAP1, ATP2A2, ATP6V0A2, ATRX, ATXN2, BAIAP2L1, BAZ1B, BCKDK, BCL7B, BEND5, BTBD10, CACTIN, CAD, CALCOCO2, CALU, CANX, CAPN5, CAST, CAV1, CBX1, CBX3, CBX5, CCDC186, CCDC6, CCDC82, CCDC9, CCND2, CCT5, CD2AP, CDC123, CDCA7L, CDK13, CDK2, CDK7, CDKN1B, CELF2, CEP68, CFAP44, CHD4, CHD7, CIAPIN1, CIC, CIZ1, CNN3, CORO1B, CPSF6, CSDE1, CTAGE6, CTDSPL2, CTNND1, CWC22, DBH, DDX5, DDX54, DEK, DGKA, DHH, DIS3L2, DNAH5, DOCK7, DUSP1, DYNC1H1, DYNC1LI2, DYRK1A, EEF1D, EIF3CL, EIF4ENIF1, EIF4G2, EIF4G3, EIF4H, EML3, ENSA, ERCC6L, ESYT2, EVX1, EXOC7, EXOSC10, FAM169A, FBLIM1, FKBP8, FLNA, FLOT2, FNBP1L, FNTB, FOXO4, FRMD4B, FRYL, FTMT, FUBP3, FXR2, G3BP1, G3BP2, GAPDHS, GPATCH4, GPSM1, GSK3B, HDLBP, HIVEP1, HNRNPH1, HSP90B1, HSPA1L, HSPG2, IARS2, IFT52, IGF2BP1, IGF2R, IKZF4, ILF3, IQGAP1, IRF2BP2, IRF2BPL, ITGA4, ITGA5, ITGB1, ITPKB, ITSN1, IWS1, JAK2, JUN, KATNA1, KCTD2, KIF13B, KIF23, KLC1, KMT2C, KPNA2, LARP1, LBR, LIG1, LIMD2, LMNA, LMNB1, LMNB2, LRIT2, LSP1, LTA4H, MAP2, MAP2K2, MAP3K1, MAP4K4, MAP7D1, MAP7D3, MAPK14, MAPKAPK5, MARCKSL1, MARK4, MCM2, MEP1B, MINK1, MORC2, MPHOSPH8, MTFR1L, MVD, MYH9, NACAD, NAP1L4, NASP, NAV3, NCAPD2, NCOA5, NDRG3, NDUFAF1, NDUFS7, NELFE, NEUROD6, NFATC4, NIFK, NIPA2, NOL8, NOLC1, NSUN2, NUCKS1, NUCLEOLIN, NUP155, ODAD1, ODF2, OSTF1, PAK2, PAPOLB, PAPOLG, PAPSS1, PARPBP, PARVA, PATL1, PCM1, PCYT1A, PDCL3, PDHA2, PDLIM2, PDLIM4, PDS5B, PDXK, PEA15, PFKFB3, PHF11, PHF3, PHRF1, PI4KA, PNISR, PNN, POLD3, POLDIP3, POLR2M, PPA1, PPIG, PPP1R12A, PRKAR1A, PRKX, PROCA1, PRP4K, PRR11, PRRC2A, PRRC2B, PRRC2C, PSEN2, PSMA3, PSMD11, PSPC1, PTGES3, PTPN4, PTPRE, PUM2, PURB, PWWP2A, RAB11FIP1, RABGAP1L, RABGGTA, RAF1, RAI14, RANBP3, RANGAP1, RAPGEF2, RB1, RBBP6, RBM12B, RBM14-RBM4, RBM15B, RBM45, RBM8A, RBMY1J, RICTOR, RNF146, RNF20, RNF213, RNF217, RPAP3, RPL22L1, RPL23A, RPS3, RPS6, RPS6KB1, RRAS2, SAFB, SAP30L, SCAF11, SCRIB, SEC24C, SEC62, SERBP1, SFPQ, SGTA, SH2D3C, SH3PXD2A, SH3PXD2B, SKIC2, SLC2A1, SLC30A8, SLC41A2, SLC4A7, SLTM, SMARCC1, SMARCC2, SMC4, SMG9, SMN2, SND1, SNW1, SNX20, SPEN, SQSTM1, SRRM1, SRRM3, SRSF1, SRSF11, SRSF3, SRSF5, SRSF6, SRSF8, SRSF9, SSB, SSH2, STMN1, STRIP1, SUGP1, SYAP1, SYNPO, SYNRG, TACC1, TACC2, TACC3, TAF6, TAOK2, TAOK3, TBC1D15, TBX4, TCEA1, TCF12, TCP11L1, TEKT1, TJP1, TK1, TMCC3, TMEM120A, TMPO, TMSB4Y, TOE1, TOMM20, TOP2A, TOP2B, TP53, TP53BP1, TPR, TPX2, TRA2A, TRAPPC11, TRIM25, TRIM28, TRIM44, TUBA8, U2AF2, UBE4B, UHRF1, USP24, USP31, USP8, UTRN, VAPB, VPS11, WDHD1, WDR24, WDR43, WDR91, WIPF2, WNT11, XIRP2, XRN2, YBX1, YES1, ZBTB33, ZC3HC1, ZFPM2, ZFR, ZFYVE19, ZNF280B, ZNF292
